Paper: PMC7131892 (part 42 of 222)
Gene lists read by software from the paper's tables and supplementary files (Rummagene). Names were converted to human gene symbols, whatever the organism studied; row order is not kept.

Column: NIHMS1554664-supplement-Sup_DataSet_5.xlsx-GO_AD-Unnamed_20
Caption: top of the list by performing an incremental enrichment analysis (Methods, see Supplementary Data 4–**5**)  Supplementary Data 5 Gene ontologies of brain disorder risk genes based on cMAGMA
Genes (205): ABL1, ACAD11, ACADL, ACOD1, ADD1, AGBL5, AJUBA, AKR1C1, ALDOA, APOA2, APP, ARF4, ARG1, ATF4, ATG12, ATP8B1, ATP8B3, AURKA, B3GAT3, BCL10, BCL3, BMP7, C3, CASP3, CAV1, CBLC, CD14, CD276, CD8B, CDC42, CDIPT, CHRM1, CLC, CNOT1, COL11A1, CREB3L3, CRYAA, CTH, CX3CR1, CXCR2, DHDH, DLG5, DNTTIP1, EBI3, EGFR, EML2, ENAH, EPHA3, EPHA5, EPHB2, EPN1, EPS15, ERC1, EXOC2, EZH2, FCER1G, FCGR2B, FCRL6, FOXO3, FOXRED1, FYN, GAK, GALNT10, GHR, GINS2, GP1BA, GPAM, GPRC5A, GPT2, GPX4, GRIN1, HDAC5, HS3ST4, HSPA2, IFNA1, IFNA21, IFNB1, IGF1, IL12B, IL17F, INAVA, INKA1, INPP5K, IQCF1, ITGB1, ITGB1BP1, ITIH1, KAT6A, KAT8, KCTD13, KIF11, KIF25, KIF26A, LAT, LPL, LTC4S, MACROH2A2, MALT1, MAP1S, MAPKAPK5, MAPT, MAST4, MBIP, MKS1, MPHOSPH10, MRPL4, MTSS2, MYO9B, NDST1, NDUFB3, NDUFS7, NF1, NOS1, NR2E1, NSFL1C, NUP62, OXTR, P2RX3, PAXIP1, PCGF5, PCNA, PDE4B, PGGT1B, PHOX2B, PIAS2, PID1, PKN2, PLD1, PMEL, POU2AF1, PPARG, PPIB, PPIL4, PPOX, PPP4C, PREX2, PRKACA, PRKD1, PRPF3, PRPF8, PRRT2, PSEN1, PSMB11, PSMD8, PSTPIP1, QPCT, RAD50, RAP2A, RAPSN, RCN1, REM1, RFC1, RIOK2, RNF40, ROCK2, RPH3A, RPRD2, RSF1, SART3, SATB2, SCFD1, SCIMP, SCN1B, SELENOK, SEPTIN4, SH3BP1, SHMT2, SLC12A2, SLC22A24, SLC22A6, SLC25A24, SLC25A3, SLC47A1, SLC6A3, SMARCD3, SNRNP70, SNRPG, SNX32, SOCS3, SORL1, SOX17, SPCS1, SPINK5, SPTSSA, STRA6, SURF1, SYK, SYT1, TARS1, TBC1D30, TET2, TFAP2A, THRA, TOM1, TP53BP1, TRAM1, TUBG1, VPS26A, VPS37B, WDR1, WDR81, WIPI1, YARS2, ZBTB38, ZIC2

Column: NIHMS1554664-supplement-Sup_DataSet_5.xlsx-GO_AD-Unnamed_21
Caption: top of the list by performing an incremental enrichment analysis (Methods, see Supplementary Data 4–**5**)  Supplementary Data 5 Gene ontologies of brain disorder risk genes based on cMAGMA
Genes (194): ABAT, ACSM1, AKR1C3, ANGPTL3, APOA2, APPL1, ARHGEF5, ASPM, BBC3, BECN1, BOD1L1, BSCL2, CASP8, CCNT2, CCR3, CCR5, CD34, CD74, CDC42, CENPT, CHD4, CLU, CNR1, CNTF, COG4, COX6A2, COX7A2L, CPNE3, CRYGC, CUL1, CUL4A, DAB2IP, DAZAP1, DCAF4, DDX20, EBI3, EGFR, ELAVL2, EMG1, EPS8, ERCC1, ERRFI1, EXT2, FBN2, FBXO31, FCER1G, FERMT2, FKBP10, FNTA, FOXB1, FSCN1, GCDH, GFRA3, GLI2, GOPC, GOT1, GPC1, GPS2, GPT, GRIN3B, GSTA1, GTF2H1, HACE1, HMGA2, HNRNPC, HS3ST5, HS6ST3, HSP90AA1, HSPA2, ICAM1, IFNA7, IFNW1, IGF1, IL10, IL2, INCA1, INPP5D, INTS1, ISL1, ITCH, KDM2B, KDM3A, KLC1, KLRK1, LARGE2, LCN1, LDLR, LIMS1, LMO2, LMO4, LRP1, LUC7L2, LYN, MACROH2A1, MALT1, MAP1B, MBD2, MBD3, MBD3L2, MESP1, MGMT, MIS18BP1, MME, MSH2, MTARC2, MTPAP, MYH9, MYO1E, MYO9A, NCK1, NDC1, NDE1, NDUFA8, NETO1, NEUROG1, NF1, NF2, NFYB, NGFR, NOD2, OAS1, PARP10, PCGF3, PCNA, PDCD6IP, PDE4D, PINX1, PLCG2, PLEK, POU1F1, PPIC, PPIF, PRKAA1, PRLR, PRPF31, PSMC3, PSMC6, PTK2B, RAB7A, RAD51, RALB, RANGRF, RAPGEF4, RARS1, RASD1, RDH10, REEP1, RGMA, RGS14, RHOC, RIPK2, RNASE10, RPN2, RPS19, RPS6KA2, RRN3, SCARA3, SCFD1, SELENOK, SERPINF2, SH3BP1, SIRT6, SLC22A6, SLC25A44, SLC9D1, SMARCA4, SNAP23, SNRPD1, SORL1, SREBF2, STAT1, STX6, STXBP6, SYK, SYT17, TAF6, TARS2, TBC1D15, TBX6, TCL1A, TEK, TEX101, THOC1, TIMMDC1, TPR, TPX2, UBE2W, USP21, USP6, USP8, VPS35, WIPI2, ZNHIT1, ZYX

Column: NIHMS1554664-supplement-Sup_DataSet_5.xlsx-GO_AD-Unnamed_22
Caption: top of the list by performing an incremental enrichment analysis (Methods, see Supplementary Data 4–**5**)  Supplementary Data 5 Gene ontologies of brain disorder risk genes based on cMAGMA
Genes (184): ABHD17A, ACAA2, ADAM20, ADD1, ADD2, ADH4, AP1AR, ATG5, AZGP1, B4GALNT2, BAG1, BCL3, BLVRA, BNIP3L, BRAF, CARF, CASP3, CAT, CBARP, CD14, CD209, CD2BP2, CDK5R1, CEACAM1, CEMIP, CFL1, CHMP1A, CHRNB4, CIDEA, CLOCK, CLUH, COBL, COX11, COX7A1, CPEB3, CPNE3, CRYBA2, CTCF, CTNNB1, DARS1, DBH, DMC1, DNAJC15, DRD1, EDNRA, ENAH, EPHA1, ERCC3, ETF1, EZH2, F11R, FAS, FBXL2, FCMR, FGF12, FOXO3, GOT1, GOT1L1, GPC6, GRIA1, HIPK2, HMGB1, HS3ST5, HSP90AA1, HSPB1, HYAL2, IFNA14, IFNA5, IFNE, IHH, IKBKB, IL12B, IL20RB, IL33, IL6, IQGAP1, IRAK3, ITGAM, KARS1, KDELR1, KIF1C, KIF22, KIFAP3, LHX5, LIFR, LNX1, LSM5, MAP2K6, MAP3K2, MAPK8IP1, MARK2, MRE11, MUL1, MYL9, NCK2, NDUFS7, NGDN, NODAL, NR1H2, NR1H4, OVOL2, PCID2, PDE4B, PHB1, PHF21A, PHOSPHO1, PIK3C3, PITPNA, PNKP, POR, PPIB, PPID, PRKD1, PSMA3, PSMC5, PTAR1, PTEN, PTGS2, PXYLP1, RAB1B, RAB21, RAB5B, RAC1, RAP2A, RBPMS, REEP1, RELA, REST, RFC3, RGS14, RHOA, RIF1, RNF111, RNF4, RNF8, RPL18A, SCLT1, SCRIB, SDC4, SDHB, SEC22C, SHANK3, SIRT6, SLC24A2, SLC27A1, SMARCD2, SMU1, SNAI2, SNAP23, SNAPC4, SPRED2, SQSTM1, SRGN, SRP54, STARD9, STAT1, STK39, STXBP3, SUPV3L1, SYK, TAB2, TACR2, TBC1D14, TBC1D22A, TEAD1, TFCP2, TINF2, TMED2, TOMM40, TRIOBP, U2AF2, USP6, USP7, UVRAG, VPS18, VPS35, VRK1, WAPL, WDR48, WNT10B, WNT5A, XPNPEP1, XRCC1, ZP3

Column: NIHMS1554664-supplement-Sup_DataSet_5.xlsx-GO_AD-Unnamed_23
Caption: top of the list by performing an incremental enrichment analysis (Methods, see Supplementary Data 4–**5**)  Supplementary Data 5 Gene ontologies of brain disorder risk genes based on cMAGMA
Genes (178): ABL1, ACD, ADAM30, AKR1B1, AKT1, AKT2, ALDH1A2, AP2A2, AP3D1, AP4E1, APOE, ARG2, ARHGAP35, ATG16L2, BFSP2, BLTP3B, BTBD1, CACNA1H, CACTIN, CAMSAP3, CARD9, CCNB1IP1, CD300C, CDH1, CDK5R1, CDKN2C, CITED2, CLDN1, CNOT9, COA1, COG7, COX11, COX7C, CTNNBIP1, DBH, DCANP1, DDX5, DNA2, DNMT3B, DPPA4, DRD1, EIF2AK2, ELL3, ENDOU, EPHA7, ESR1, EXOC8, EXTL2, FARSB, FBLN1, FNTB, FOXJ2, FSCN1, FUS, GATA3, GDI2, GOT1, GOT2, GRIA2, HEY2, HGF, HTR1F, HTRA2, HYAL2, IFNA10, IFNA13, IFNA16, IFT54, IGHMBP2, IL1A, IL1R2, IL1RN, INAVA, INO80B, ITGAM, ITGB3, JAK3, KDM3A, KDR, KIF1A, KYAT1, LAMA5, LARS1, LDLRAP1, LGMN, LRTM2, LUC7L3, MALT1, MAPK1, MC3R, MCM6, MFF, MGARP, MGMT, MINK1, MME, MMP9, MNT, MOV10L1, MST1R, MT1G, MTG2, MYO1A, MYOM1, NAALAD2, NCALD, NCK2, NDST1, NDUFB3, NR1H2, NR4A2, NRXN3, NUP62, PARP3, PAWR, PDE4D, PLCG2, POLB, POLR2G, PPARG, PPARGC1A, PPIC, PPIE, PPIL6, PRPF8, PSMC1, PSME4, PTCH1, PTGR1, RAB11FIP4, RAB23, RAMP2, RASGEF1B, RDH14, RELN, RHOA, RNF31, ROR1, RPL31, SCIMP, SERPINF2, SETD1A, SIRT2, SLC9C2, SMPD3, SNRPD1, SNRPD2, SORL1, SPAG16, SPAG6, SPEF1, SPTLC3, SQSTM1, STX1B, STXBP4, SUPT6H, SYNE4, TFB2M, TFRC, TMBIM6, TMEM106B, TP53, TP53INP2, TP63, TRIM37, TRIP6, TUBG1, TYRO3, UFL1, ULK1, UNC13D, USP6NL, UTP3, VCAM1, VPS16, WDR81, ZNF622, ZW10

Column: NIHMS1554664-supplement-Sup_DataSet_5.xlsx-GO_AD-Unnamed_24
Caption: top of the list by performing an incremental enrichment analysis (Methods, see Supplementary Data 4–**5**)  Supplementary Data 5 Gene ontologies of brain disorder risk genes based on cMAGMA
Genes (169): AARS1, ACAD10, ACAT1, ACER3, ACSM6, ACTR10, ADAM21, ADRM1, APBB2, APOC2, ARFRP1, ARNT, ASB1, BCL3, BRAF, C1QTNF3, C1QTNF4, C6, CAMSAP3, CAPN3, CBARP, CCT6B, CD44, CD55, CDC45, CFL1, CHD4, CHD5, CHID1, CHRNA2, CLDN3, COL5A2, COPS6, CRP, CRYGB, CSGALNACT2, CUL9, CX3CR1, CXCL8, CYB5A, CYP24A1, DARS2, DRD1, DYNC1I2, DYNLRB2, EDN1, EFTUD2, EGFR, EIF2S1, ENO1, ERCC6, EXOC2, EZH1, EZH2, FBN1, FCGR2B, FOSL1, GAD1, GATM, GLI3, GNAO1, GPAM, GPNMB, HBS1L, HIF1A, HMGA2, HMMR, HRH3, HTR2B, HUS1, IFI6, IFIH1, IFNA17, IFNA2, IFNK, IFT80, IL12RB1, IL1B, IL36R, IL36RN, IMP4, ISLR, ITGA10, ITGB3, LAMA5, LATS1, LGALS1, LGI4, LPIN3, LRPPRC, LRRD1, MAPK3, MCM2, MECOM, MICOS10, MRPL1, MYL12A, NAV3, NDE1, NDUFA5, NDUFA8, NFKB1, NME8, NNT, NOS1, NPHP4, NSFL1C, PANX1, PARP1, PDE4B, PDLIM7, PICALM, PIH1D1, POLB, PPID, PPIL3, PRKAA1, PRKCB, PRKD1, PSEN1, PSMB5, PSMC3, PSMC5, PTPN22, PTPRS, RBM24, REC8, RERE, RET, RGS14, ROCK1, RPL28, RPS6KA5, RRM2B, SCAMP2, SCRIB, SH2D5, SLC25A33, SLC34A1, SLC9B1, SLIT1, SNRPB, SNRPE, SNX1, SOCS6, SPG21, SPINK14, STMN2, STX1B, SYK, SYT10, TAF1B, TAF7, TBC1D14, TBC1D8, TDP2, TIFAB, TNK2, TP63, TRAF1, TUBG1, UFD1, UNC13A, VAMP2, VANGL2, WNT5A, XCL1, XYLT1, ZC3H13

Column: NIHMS1554664-supplement-Sup_DataSet_5.xlsx-GO_AD-Unnamed_25
Caption: top of the list by performing an incremental enrichment analysis (Methods, see Supplementary Data 4–**5**)  Supplementary Data 5 Gene ontologies of brain disorder risk genes based on cMAGMA
Genes (160): AARS2, ACACB, ACADL, ACD, ACSM5, ADAM10, AGT, AP2S1, APBB1, APOE, APP, ARHGAP45, ATG16L1, ATP2B1, AURKA, AXL, B4GALT1, BACE1, BMF, BMPR2, CAMSAP3, CAPN3, CAPZB, CAV1, CCR9, CD36, CD96, CDC25B, CFAP61, CHRNA10, COLEC12, COX7C, COXFA4L3, CPEB2, CPEB3, CPEB4, CR1, CRYBA4, CTSZ, DAB2, DDX17, DLD, DNAH12, DOCK8, DYNC1LI2, EDNRA, ELOC, EPHA1, EXOC4, EXOC5, EXOC8, EZH2, FSCN1, FUS, FZD6, GINS4, GMPR, GNAT1, GRIA1, GSTP1, HDAC1, HEY2, HIPK2, HMGB1, HSP90AA1, HTR2B, IBSP, IFNA1, IFNA4, IL17F, IL18R1, IL33R, IPO5, IQGAP1, ITPKC, KDR, KRT1, LMBRD1, LPIN1, LRPPRC, LSM8, MACROH2A1, MACROH2A2, MAP2, MAP2K7, MAPK1, MGAT4A, MICAL1, MTPN, MUCL1, NAV2, NDST3, NDUFA10, NDUFAF4, NF1, NLRC5, NR1D1, NTSR1, NUP133, PADI2, PCBP1, PCNA, PDCD6IP, PDE12, PGR, PHACTR4, POPDC1, PPIL6, PRDM4, PRKACA, PRKD1, PRPF39, PRPF40B, PSMA6, PTK6, RAB11FIP3, RAMP1, RARG, RASSF1, RBBP6, RELN, REST, RFC2, RHOT2, RPL19, SAP18, SART3, SCLY, SEPTIN4, SHANK3, SIRT6, SLC10A1, SLC25A36, SLC9B2, SMAP1, SMARCB1, SNAI2, SNAP29, SOD1, SOX17, SOX4, SP1, SPINK9, SPTBN4, SPTLC3, STYX, SUMO1, TAB1, TBC1D14, TBX21, TMEM70, TMEM87A, TRIB1, UBAP2L, UTP23, VCL, WDR81, ZFP36L2, ZFP91, ZNF830

Column: NIHMS1554664-supplement-Sup_DataSet_5.xlsx-GO_AD-Unnamed_26
Caption: top of the list by performing an incremental enrichment analysis (Methods, see Supplementary Data 4–**5**)  Supplementary Data 5 Gene ontologies of brain disorder risk genes based on cMAGMA
Genes (149): ACSM2A, AGT, AGXT, ALDH1A3, APOA2, APOBEC3H, APOH, APPL1, BACE1, BBS2, CACNA1I, CACYBP, CASR, CBLC, CCNE1, CD2, CD2AP, CD58, CDC42, CDC5L, CENPA, CFAP20, CGAS, CHMP5, CLINT1, CLIP3, CNOT1, COX4I2, COX7B2, CPEB4, CPS1, CRYGS, CTNNB1, CYBA, DDC, DGKD, DPYSL2, EDN2, EPPIN, EPYC, ERBB4, ERCC3, ERCC6, ERLIN2, EXOSC6, FASTKD3, FBF1, FBXW11, FEV, FOSL1, FUT1, FXR1, FZD3, GADD45A, GATA4, GH1, GMFG, GNAI2, HAUS2, HCFC2, HTR2A, HTR2B, IFNA7, IL12B, IL18R1, IL2, INPP5D, IRAK3, KIF24, LAMTOR4, LGMN, MAP2, MCL1, MCM6, MCM7, MIDEAS, MYB, MYBPC2, MYH14, NBN, NDST2, NDUFA5, NEK4, NEURL1, NME2, NODAL, NOL3, NRG1, OLA1, P2RX4, P3H4, PAG1, PCBP2, PCM1, PDCD11, PECR, PGM1, PLCE1, POMZP3, PPARGC1A, PPIL3, PRKCQ, PRMT5, PRPF40A, PSME2, PVR, QRSL1, RAC1, RAD51, RASD1, RBM27, RELCH, RET, RFC4, RPS5, RPS6KA5, SF3B6, SIRT4, SLC26A3, SLC3A2, SLC9A1, SMARCB1, SMCR8, SNAP25, SNW1, SORD, SPINK13, STAT3, STUB1, SUN2, SYBU, TAOK2, TBC1D22B, TEP1, TMEM115, TNFAIP3, TNKS2, TOM1L1, TOX4, TRIM9, TRPM4, TRPM8, TRPV4, TUSC2, USP50, USP6NL, VASH1, VCL, VPS35

Column: NIHMS1554664-supplement-Sup_DataSet_5.xlsx-GO_AD-Unnamed_27
Caption: top of the list by performing an incremental enrichment analysis (Methods, see Supplementary Data 4–**5**)  Supplementary Data 5 Gene ontologies of brain disorder risk genes based on cMAGMA
Genes (144): AARS2, ADD1, AFTPH, ALKBH5, ANGPT2, ANO8, APBB1IP, APOA2, APOBEC3G, APPL1, ATG16L1, ATP8B1, BCL6, CABIN1, CD86, CENPC, CENPM, CHI3L1, CHRNA1, CITED2, COG7, COL16A1, COL19A1, COL25A1, COX4I1, COX8A, CPNE6, CRMP1, CRYBB2, CSF1, CTNNB1, CYP1A2, DCAF13, DDIT3, DDX21, DENR, DHCR24, DLD, DNAJC25, DRC4, DRG2, ECM1, EDNRA, EGFR, EGR1, EPHA10, EXOC4, FCRL3, FEZ1, FMC1-LUC7L2, FOXH1, FUT2, GALNT3, GBP3, GBX2, GCLM, GDF5, GPAT3, HAS3, HCN4, HDAC1, HTR2A, IFNA14, IQGAP1, IRX1, ITGAV, KCTD13, KIF11, KIF22, KLRC4, KPNA3, LARS1, LEPR, LETM1, MACROH2A1, MARK2, MARS1, MBD3, MT3, MUL1, MYL7, MYO18A, MYO1C, NDUFA10, NEFH, NEURL1, NLRP12, NPC1, OPRD1, PAX8, PGAP2, PHACTR4, PHYKPL, PLAC8, POLQ, POLR2G, POLR3H, PSMA6, PSMA7, RAB10, RABL2B, RAC1, RAD51C, RAPGEF2, RASIP1, RCOR1, RET, RPS13, RPS6KA5, SATB2, SDS, SEMA5A, SETD1A, SF3B1, SFTPA1, SLC27A1, SLF2, SMG6, SNRPA1, SOCS3, SOHLH2, SP100, SPINK8, SPTSSB, TAB1, TARDBP, TBC1D1, TERT, TGFB1, TIMP2, TM7SF2, TNC, TNFSF4, TNKS2, TOP2B, TRIM6, TRIM9, TTK, TXK, UTRN, VPS45, VRK1, VTI1B, ZP1

Column: NIHMS1554664-supplement-Sup_DataSet_5.xlsx-GO_AD-Unnamed_28
Caption: top of the list by performing an incremental enrichment analysis (Methods, see Supplementary Data 4–**5**)  Supplementary Data 5 Gene ontologies of brain disorder risk genes based on cMAGMA
Genes (133): ABAT, ACO2, ACSM4, ADD3, AKT1, AKT2, ALDOA, AP2S1, APP, ARID1A, B3GALT6, B4GALT1, BAX, BCL2, BET1, CAD, CALM2, CASR, CBL, CCR2, CCR3, CD40, CFL1, CLASP1, CLTA, CLU, COG6, COX4I2, COX5A, CPSF1, CYLD, DMC1, DNAJC5, DNM2, EDNRB, EFL1, EIF4G2, EPHA1, ERBB4, F3, FBXO5, FCHSD2, FEN1, FKRP, FOXO1, GBP1, GLRA3, GNPNAT1, GOT1, GP1BA, HELLS, HEYL, HIKESHI, HIRA, HMGCL, HSF1, IFNA13, IFNB1, IK, IL18, INSM1, IRF1, KIF21A, KLHL20, KYAT3, LSS, MAPK3, MAST2, MECR, MED1, MED10, MLLT3, MYH1, MYH7, MYO1C, MYO9A, NDUFA2, NDUFA5, NOL6, NPC1, NPFF, NPHP1, NRG1, NRP1, NSFL1C, OSGEP, PAEP, PER2, PI4KA, POTEE, PRPF3, PRPF38B, PSEN1, PTPRZ1, RAB21, RAB5B, RAB6A, RET, ROR1, RPL5, RPS12, RRAGD, SH3BP2, SIK1, SIRT6, SLC3A2, SLC9A4, SLIT2, SNPH, SOX10, SPTBN1, SREBF1, STN1, STXBP1, TAF6L, TEKT2, TMEM184A, TNK2, TP53BP1, TRIM72, TRIP11, TSG101, TYRO3, UCHL1, USP14, VIL1, VPS18, WAPL, WDR77, WNT5A, XYLT1, YARS1, ZYX

Column: NIHMS1554664-supplement-Sup_DataSet_5.xlsx-GO_AD-Unnamed_29
Caption: top of the list by performing an incremental enrichment analysis (Methods, see Supplementary Data 4–**5**)  Supplementary Data 5 Gene ontologies of brain disorder risk genes based on cMAGMA
Genes (132): ABCA1, ABL1, ACADM, AFG1L, ALB, APOBEC3D, ARG1, ARHGEF7, B3GLCT, BAX, BAZ2B, BMP7, BPIFB2, C9orf72, CARS2, CASP8, CBX5, CC2D2A, CCDC3, CD244, CDH1, CEMIP, CENPM, CHEK1, CHID1, CHRNB3, CLEC4M, CNTNAP2, COX4I1, COXFA4L2, CRIPTO, CSF3R, CUX2, DCAF4, DNMBP, ECSIT, EEF1A2, EGFR, EIF2A, EPHB4, ERBIN, EVI5, EXT1, FAF1, FAS, FASN, FCN1, FOXE3, FOXP1, GAMT, GBX2, GFPT1, GLI3, HES3, HEYL, HMGN3, HNRNPA2B1, HOOK1, IFNA17, IFNA2, IFNB1, IFT25, IFT74, IL1A, IL1RN, INKA1, IRX3, KIF3C, LGMN, LRP1, LYPD5, MACROH2A1, MCL1, MYH3, NF1, NOTCH2, NUP37, OVGP1, P2RX4, P2RX7, PANK2, PARP1, PDGFC, PHB1, PLEK, POLD1, PRKCZ, PRPF38A, PRSS37, PTK2B, PTPRC, PTPRJ, PYCARD, RAB23, RABEPK, RAD50, RASL11A, RBBP5, RBX1, RNASEH1, RNF125, RNF40, RPL24, RPL6, RPS7, SAMHD1, SAXO1, SDSL, SIRT1, SLC47A2, SMARCA4, SMPDL3B, SNPH, SOD1, SORL1, SPAG5, SPN, STX4, SUN2, SUPT20H, TAL1, TAOK2, TESC, TFR2, TGFB1, THRSP, TP63, TTBK1, UVSSA, VPS26B, WAC, XRCC5

Column: NIHMS1554664-supplement-Sup_DataSet_5.xlsx-GO_AD-Unnamed_30
Caption: top of the list by performing an incremental enrichment analysis (Methods, see Supplementary Data 4–**5**)  Supplementary Data 5 Gene ontologies of brain disorder risk genes based on cMAGMA
Genes (132): ACOT11, ACSL1, AKR1B1, AKT1, ALDOA, APPL1, ATCAY, ATG16L1, BLNK, BMP5, BPNT2, C5AR1, CAMK2D, CAMSAP3, CAPG, CAPS2, CAPZA1, CATSPERG, CCL20, CD2AP, CDC5L, CENPA, CHRNA6, CITED2, CNOT12, CNTN2, COX5B, COX8C, CSAD, CXCR4, CYLD, DDX1, DHX36, DLG1, DMC1, DNM1L, EFNA4, EIF4G1, ELF5, ELOA2, ELOVL6, EPRS1, FAIM2, FASLG, FGF9, FTO, FZD2, GABARAPL2, GAL3ST4, GDF15, GNB5, GOSR1, GPR75, H3-3B, HAMP, HAUS1, HBEGF, HBS1L, HDAC4, HIP1, HNRNPR, HP1BP3, HS6ST3, IFNA4, IL1B, IMP3, IRGC, KANSL1, KDR, KLRC2, LHX2, LIMS1, MAP2K4, MAPK3, MAPKBP1, MAPRE3, MSH6, MYL2, NCAPD3, NDUFA10, NDUFA2, PAPOLA, PCK1, PHB1, PIH1D1, PIK3C3, PLLP, POLE, PRKAR1B, PRKD1, PRKDC, PSMC6, PSMD7, PTCD2, PTGS2, RABGEF1, RINT1, RIOK3, RIPK2, RPLP0, SAP30L, SCAMP2, SCFD1, SDHB, SERPINE1, SIGLEC15, SLA2, SLC1A5, SNCA, SNRPD2, SOAT2, STX4, SYT17, SYTL2, TAPT1, TAT, TBX1, THOC5, THY1, TNPO1, TOMM70, TRAF3, TRIOBP, TSPAN32, UPB1, USP6NL, WDFY1, WDR81, XRN1, YTHDF1, ZBTB1, ZPBP2

Column: NIHMS1554664-supplement-Sup_DataSet_5.xlsx-GO_AD-Unnamed_31
Caption: top of the list by performing an incremental enrichment analysis (Methods, see Supplementary Data 4–**5**)  Supplementary Data 5 Gene ontologies of brain disorder risk genes based on cMAGMA
Genes (125): ABCA7, ACADS, ACP5, ACR, ADAR, AGRN, AKAP8, ARHGAP10, ARHGEF2, ATP5IF1, B4GALT1, BACE1, BAX, BMPR2, CAPZB, CASR, CAV1, CBLL1, CCM2, CCRL2, CCT4, COG2, COG4, COX5B, COXFA4, CTNNA1, CXCL10, DHCR7, DHPS, DNAJC3, DNM2, EGFR, ERCC6, EXOC6, FEZ1, FLT1, FOLH1, FOXC1, GPAT4, GRID2, GTF2B, GUF1, HDC, HOOK2, HS3ST5, HSPB1, IFNW1, IFT27, IKBKB, INCA1, IRAK3, KAT6A, KAT8, KBTBD4, KIF3C, KIFAP3, KLRC3, LPL, MAP1A, MAPK8, MAST2, MFN1, MGST2, MYL12B, NARS2, NDUFB5, NF1, NIFK, NOL3, NR2E1, NRTN, NUCKS1, PEAK1, PEPD, PICALM, PICK1, POSTN, PPP2R5B, PSMC3, PTPN22, RAB13, RAP2A, RAPGEF1, RBX1, RET, RFTN1, RNF40, RPS15, RTN4, SALL2, SCN2B, SCRIB, SETD1A, SH3GLB1, SLC46A2, SLC8A1, SMARCA4, SNRPB, SNRPG, SORBS1, SOX18, ST3GAL4, STK4, STX4, STYX, SUPT4H1, SYT17, SYT5, TAOK2, TBL3, TGFB1, THG1L, TIA1, TNFRSF11A, TOMM40L, TRAPPC8, UBE2B, USF1, VAC14, WNT4, YAP1, ZC3H13, ZFP36, ZNF366, ZP3

Column: NIHMS1554664-supplement-Sup_DataSet_5.xlsx-GO_AD-Unnamed_32
Caption: top of the list by performing an incremental enrichment analysis (Methods, see Supplementary Data 4–**5**)  Supplementary Data 5 Gene ontologies of brain disorder risk genes based on cMAGMA
Genes (122): ACAP1, ACE, ACKR3, ACOD1, ADRB2, ALOX15B, ANK3, AP4M1, ARMS2, ATP8B4, AZGP1, BHLHA15, CA2, CALCRL, CAV2, CCR2, CFL1, CIITA, CLDN1, CLEC16A, CLEC5A, COG3, CSF1, CTSH, DBN1, DCST1, DOK1, DSP, DSTN, DYNLL1, DYNLRB2, DYRK2, ERCC6, ERRFI1, FGF10, FKBP1A, GATAD2A, GBX2, GCNT1, GGA2, GMFB, GNAT1, GPAM, GPS2, GRIA4, GSN, H3-3B, HAS1, HAVCR2, HDAC10, HIF1A, HOXA3, HSPA5, HYOU1, KEAP1, LDLR, LRRK2, LSM8, MAP2, MAP3K20, MCM4, MIS18BP1, MLH3, MMP2, MOGAT2, MYH9, NAPA, NDUFA2, NDUFAF1, NDUFB5, NEK2, NME8, NOC4L, NUAK1, P2RX6, PCM1, PELO, PER1, PHACTR4, PITPNM1, PITX3, PKP2, PLA2G10, PPA2, PPIF, PRKD2, PSMC5, PSMC6, PTCH1, PTPN22, PUM1, PYCARD, RAB11A, RAD54L, RGS12, RIOK1, RPA2, RPL22, RPL23, RRAGA, RRAS, SERPINF2, SH3GLB1, SLC24A5, SNRPD1, SP1, SPART, SRD5A3, STX1B, TAF6, TARBP2, TET1, TFIP11, THNSL2, TMED2, TP53, TRAPPC10, TRIM32, TRPM2, UBE2I, VEGFC, VPS33A

Column: NIHMS1554664-supplement-Sup_DataSet_5.xlsx-GO_AD-Unnamed_33
Caption: top of the list by performing an incremental enrichment analysis (Methods, see Supplementary Data 4–**5**)  Supplementary Data 5 Gene ontologies of brain disorder risk genes based on cMAGMA
Genes (118): ADIPOQ, ALAD, APOC2, BCAM, BNIP3L, BRMS1L, CACNB1, CALR, CALY, CANT1, CAV1, CBY1, CD274, CDC45, CELA1, COL11A1, COMT, CRKL, CTSH, CXCR4, CYLD, DNM1L, DRD2, DSG2, EFEMP1, EGR1, FBLL1, FERMT1, FGF2, FOXC2, GCAT, GJA1, GNAI2, GORASP1, GPD1L, GRIA1, GSK3B, HACD3, HAVCR2, HERC2, HOOK2, HPS4, HSD17B1, HYAL4, IFT52, IMPACT, ING2, IRAK3, ITGB1, IVD, KAT8, KIF5B, KLHL42, LARGE1, LPL, LRP6, MAN2A1, MBD2, MMP2, MND1, MYO18A, NASP, NDRG1, NDUFA9, NDUFAF1, NDUFB5, OBSL1, OTOP1, PAX2, PHACTR4, PLPBP, PLXNA4, PMF1, POLB, PPA2, PRKCB, PRKD2, PSMA2, PSMC1, RAB15, RAB2A, RAB3A, RC3H1, RHOT1, RIPOR1, RNF34, RPS25, SF3B5, SFRP4, SFTPD, SIRPG, SLC22A4, SLC6A4, SLF2, SMAD3, SNRPD2, SNRPN, SPRED2, SQSTM1, SREBF2, SRP19, STING1, STN1, STX17, TCP1, TGFB1, THOC1, TIMM13, TIMM22, TLR4, TRAK1, UBQLN4, VIL1, VPS18, WFDC1, YARS2, ZEB2, ZNF750

Column: NIHMS1554664-supplement-Sup_DataSet_5.xlsx-GO_AD-Unnamed_34
Caption: top of the list by performing an incremental enrichment analysis (Methods, see Supplementary Data 4–**5**)  Supplementary Data 5 Gene ontologies of brain disorder risk genes based on cMAGMA
Genes (114): ACE, ACTL6A, AP4M1, ARHGEF10L, BIK, BLOC1S6, BTBD3, CAMK2A, CBS, CD180, CDC42, CDKN1B, CENPT, CHGB, CHRNB2, CKS2, CNTFR, CSF1, CTDNEP1, CUL4A, DDX17, DNAH12, ERBB4, ESR1, EXOC6, EYA2, FOXO1, FTO, GJA1, GLI1, GNAS, GOLGA2, GOLPH3, GRIA1, GRIK5, HIP1R, HTR2B, IFNE, IFT74, IGF2BP3, IL21, IMPA1, IMPACT, ITGB8, KASH5, KCNAB2, KIF9, KIT, KPNA2, LIMA1, LIMS1, LPL, LRRC3C, MAPT, MEFV, MET, MICALL1, MSH2, MTMR3, MYH2, NDUFA9, NDUFAF1, NDUFB10, NEFH, NF1, NFKB2, NOD1, NOP53, OCA2, OGN, OTUD4, P2RX7, PGAM1, PKN1, PLRG1, PMAIP1, POU2F1, PPARGC1A, PPIF, PPP1R13L, PSMD3, PTK2B, PWP2, RAB2B, RALB, RILP, RSAD1, RTKN, SALL1, SEC23IP, SIN3A, SLC22A5, SMC3, SNRPB, SPEF1, SRPK1, SSH1, STRN3, STX7, SYK, TAPT1, TARS2, TCP1, TENT4B, TEP1, TLX2, TMOD2, TNC, TNFRSF8, TNNC2, TUBB4A, UCHL1, XPO1, ZCCHC17

Column: NIHMS1554664-supplement-Sup_DataSet_5.xlsx-GO_AD-Unnamed_35
Caption: top of the list by performing an incremental enrichment analysis (Methods, see Supplementary Data 4–**5**)  Supplementary Data 5 Gene ontologies of brain disorder risk genes based on cMAGMA
Genes (112): ABCC9, ADRB1, AFG3L2, AGBL5, ASAH1, BIRC5, BMP4, CACTIN, CALM3, CBY1, CD80, CDX2, CHMP4B, CLIP3, CPEB2, CPLX2, CTSW, CYLD, DGAT1, EDN1, EFNB3, EIF4ENIF1, FARS2, GBF1, GBP3, GFRA4, GLUL, GPI, GRAP2, GRIN2C, HAAO, HK2, HNRNPA2B1, HOXA5, ICAM1, IFIT1, IL10, IRAK2, IRF8, ITGB3, KANK2, KCTD17, KIF24, KLC3, KLF10, KLHDC3, LDLRAP1, LSM4, MACROH2A2, MAX, MCM2, MOB4, MTF2, MYO1B, MYOM1, NAPEPLD, NDUFA9, NOAZFP, NR2E1, NRTN, NTN1, OSM, OXA1L, PDXK, PKP2, PLCG1, POT1, PRKCB, PRPF8, PSMD11, PTGR2, PTHLH, PYDC1, RAB3IL1, RABL2B, RASAL1, RERE, RIPK1, RPL21, S100A10, SDHC, SETD2, SLC4A5, SLC9A8, SLMAP, SMARCC2, SMCR8, SOD1, SPOCK2, SRPK1, STK11, STX10, STX1A, SUN2, SYT11, TAF1C, TAF6, TCF3, TF, TOMM22, TRIM14, TTBK2, TUBG1, UCP3, UQCRC2, UTP14C, VEGFA, VPS33A, VPS9D1, YWHAE, ZNF175, ZNF217

Column: NIHMS1554664-supplement-Sup_DataSet_5.xlsx-GO_AD-Unnamed_36
Caption: top of the list by performing an incremental enrichment analysis (Methods, see Supplementary Data 4–**5**)  Supplementary Data 5 Gene ontologies of brain disorder risk genes based on cMAGMA
Genes (108): AASDH, ABL1, AKT1, ALB, ANKRD27, ANP32E, ARHGAP21, ARRB1, BCL2, BCL6, CABIN1, CAMSAP2, CAMTA2, CBL, CCN5, CCR2, CCR7, CHMP2B, CLTCL1, CORO2B, CYP26C1, DENND6A, DHPS, DNAH11, DUS3L, ENTR1, EPHA1, EPS15L1, ESR1, FMN1, GAR1, GATAD2B, GBP1, GLI2, GNAI2, GPAT2, GRIK3, H3-3A, HCRT, HORMAD2, HSPA5, HSPA6, HSPD1, IFNA10, IFT25, IL33, KCNB1, KDM5A, LBH, LRRK2, MAIP1, MAP1LC3A, MAPRE3, MAPT, MAU2, MIEF1, MIER2, MYLK, MYO15A, MYO5C, NAGLU, NAPA, NDUFB10, NEFH, NEK10, NES, NHERF1, NRIP1, OIP5, PARP14, PIM1, POLDIP3, POT1, PSEN1, PSME1, PTPN22, RAB25, RGS11, RGS14, RIPK3, RPL5, RPS19, SART1, SCN3B, SECISBP2L, SNCA, SNRPA1, SOD1, SQSTM1, ST13, SYT4, TAB1, TAF4, TCL1A, TERT, TIMELESS, TMEM106B, TOMM20L, TRIM37, TSPAN12, UCP2, UXS1, VEGFA, VPS53, WDR6, WFS1, XRCC3, ZC3HAV1

Column: NIHMS1554664-supplement-Sup_DataSet_5.xlsx-GO_AD-Unnamed_37
Caption: top of the list by performing an incremental enrichment analysis (Methods, see Supplementary Data 4–**5**)  Supplementary Data 5 Gene ontologies of brain disorder risk genes based on cMAGMA
Genes (105): ACKR4, ADORA1, AIMP1, AK1, ANGPT2, APP, ARHGEF1, ASPA, ATP2A1, AURKA, BCL11A, BCL2, BLOC1S6, BRF2, C1QBP, C5, CALCA, CARD9, CD226, CFL1, CGNL1, CHMP5, CLN5, CNEP1R1, CNN2, CUEDC2, CYB5A, CYBA, DBT, DKK1, DYDC2, EIF5A2, EP300, ETNPPL, FGFR2, GATAD2B, GCG, GHSR, GJB2, GOLPH3, GPHRA, GPLD1, GRIK2, H2AZ1, HM13, HNRNPD, HSPA2, IDO1, IFT27, IL12RB1, IPO9, MACROH2A1, MAG, MAP3K13, MCPH1, METRNL, MTA1, MTA2, MYH7, NAPA, NDUFB9, NECTIN1, NFKB1, NRBP2, OTOF, PARP1, PHACTR4, PHB2, PPM1B, PPOX, PRTFDC1, PSMC6, PSMD5, PSMD9, RAB8B, RASL11A, RBL1, RCC1, RERG, RPA1, RPL23, SAA1, SAMM50, SCRIB, SDHC, SHTN1, SLX1A, SNRPE, SWAP70, SYK, SYT6, TAB1, TFRC, TGS1, TIPIN, TLR2, TOM1L2, TOP3B, UBQLN1, UNC13B, VIL1, VPS11, VPS54, WNT5A, XPO1

Column: NIHMS1554664-supplement-Sup_DataSet_5.xlsx-GO_AD-Unnamed_38
Caption: top of the list by performing an incremental enrichment analysis (Methods, see Supplementary Data 4–**5**)  Supplementary Data 5 Gene ontologies of brain disorder risk genes based on cMAGMA
Genes (103): ABI2, ABRAXAS2, ADIPOQ, ANG, AP2A2, AP4B1, APC, APH1A, ARG2, ARL4A, B2M, BET1, BIRC5, BOK, C1QBP, CD81, CENPC, COCH, COMT, CORO1A, CORO2A, CRBN, CSNK1A1, DENND4B, DNM1, DPYSL2, DRD2, EIF2AK2, EIF2AK4, EXOC6B, FBXL19, FOXC2, GNAI2, GPT2, GREM1, GZMB, HAVCR2, HDAC5, HIF1A, HIRA, HMGA2, HTR3A, IFNA2, IL18, IL3, IL6ST, INHBA, IPO7, KLHL42, KMT2A, LGALS1, LGALS3, LRRK2, MAPKBP1, MARS1, MAST3, MCM6, MLX, MORF4L1, MTMR4, MYH8, MYO9A, NAA15, NDUFC2, NHERF2, NUDT7, OAS3, OBSL1, OGG1, OPA1, PARN, PDCD6, PDIA3, PHF5A, PICALM, PIGL, PIH1D1, PSMC3IP, PSMD1, PTPN12, RAB3GAP1, RAB8B, RAC1, RIMS1, SAMHD1, SDHC, SEPTIN4, SLA2, SLC25A27, SLC6A3, SNCA, SNRNP35, SOHLH1, SRI, SS18L1, STAG1, SURF1, TERF2, TEX10, TNPO1, UBE3A, UGDH, WNT5A

Column: NIHMS1554664-supplement-Sup_DataSet_5.xlsx-GO_AD-Unnamed_39
Caption: top of the list by performing an incremental enrichment analysis (Methods, see Supplementary Data 4–**5**)  Supplementary Data 5 Gene ontologies of brain disorder risk genes based on cMAGMA
Genes (101): AEBP2, ARHGAP45, AURKA, AVIL, B3GAT1, B4GALT2, BIN1, BRD1, CAV3, CD36, CDKN2A, CENPM, CERK, CHMP4B, CHRNA5, CUL4A, CYRIB, DHX58, DNM1L, EEF2, ERBB4, ERCC2, F7, FAF1, FGF12, FNTB, FOXO1, FXR2, GALNT1, GAS6, GBX2, HARS1, HDAC2, HDAC5, HELLS, HK1, HUS1B, ID2, IFNA1, IL18R1, IL2RA, IMMP1L, IRGC, KAT6A, LBR, MT1E, MYB, MYH10, MYO9B, NAT10, NDUFB9, NFKB2, NHERF1, NMI, NOX3, NPRL3, OAS2, PATZ1, PCSK5, PDCD10, PDGFD, PID1, PKN2, PLAC8, PLIN5, POLD3, PREX1, RAB11FIP3, RAB15, RAB5B, RALB, RAP1A, RAPGEF2, RHOA, RICTOR, RPS6KA5, SELPLG, SEPTIN4, SERPIND1, SF3B3, SGPL1, SH3TC2, SLC6A4, SLF1, SMARCA5, SNRPF, SNX6, SPCS1, SRP54, STAT3, STUB1, STX1A, STX3, SYNJ2BP, TBC1D8, TOP2A, TP53, TRIP11, UQCRB, WNT5A, YTHDC1

Column: NIHMS1554664-supplement-Sup_DataSet_5.xlsx-GO_AD-Unnamed_40
Caption: top of the list by performing an incremental enrichment analysis (Methods, see Supplementary Data 4–**5**)  Supplementary Data 5 Gene ontologies of brain disorder risk genes based on cMAGMA
Genes (98): ACIN1, ACR, ADCY10, ADRB2, AIM2, ARFRP1, ARRB1, ASAP3, ASF1B, ATG5, B4GALT6, BACE1, BFAR, BLM, CACNG4, CAND1, CCNA1, CCT7, CDK1, CEBPG, CHD4, CHEK1, CHRNB1, CNTNAP1, COMMD1, COX6A2, CX3CR1, EDN1, EEF2, EFL1, EIF4E, EXOC1, FOS, GORASP1, GOSR2, GPT, HIP1R, HNRNPA1, IFNA7, IFNG, IFT20, IFT52, IL10, IL15RA, IL18RAP, INHA, ITPK1, KANSL1, KIF3C, LGALS1, MAP1LC3B, MAP3K7, MOB1A, MOB1B, MYBPH, MYH1, MYH9, NAGPA, NDUFC2, NFKB1, NFKBIA, OARD1, PHF19, PLIN5, PSMD14, PTBP2, PWWP3A, QARS1, RAB17, RAB23, RAB8A, RAD54L, RIOK3, RPL36, SASH1, SCN5A, SERBP1, SLC25A25, SNRPF, SNX3, SPRED2, SRD5A1, ST3GAL4, SUN2, SURF1, TBX1, TGFBR3, THADA, THOC1, TPX2, TRAIP, TXNL4B, VCP, VILL, VPS51, ZC3H14, ZC3H15, ZP4

Column: NIHMS1554664-supplement-Sup_DataSet_5.xlsx-GO_AD-Unnamed_41
Caption: top of the list by performing an incremental enrichment analysis (Methods, see Supplementary Data 4–**5**)  Supplementary Data 5 Gene ontologies of brain disorder risk genes based on cMAGMA
Genes (95): ABL2, ACIN1, ARHGAP28, ATP12A, BCL10, CEBPB, CELF1, CHD8, CHRNA9, CIDEA, CKAP2, CYP26C1, DALRD3, DDX6, DENND6A, DSE, E2F1, EREG, EXOC2, FBXO7, FGF10, GRAP2, GRWD1, HBA2, HMGA2, HMHB1, HSF4, HTRA2, IFNA14, IFNAR1, IL12B, IL17RC, IL1B, IL2, ITCH, JUN, KIF3B, KNL1, MMP9, MYH11, MYH3, NDUFC2, NDUFS2, NEFH, NOX4, NSFL1C, NUBPL, NUP43, ORC1, PKIB, PKM, PMP22, PPARD, PPM1A, PRDX3, PROX1, RAB13, RAB14, RAB26, RAP2A, RBBP4, RBMS3, RIMS3, RIOK3, RIPK1, RPL27, RTN4, SCN10A, SEH1L, SETD1B, SH3GLB1, SLC26A5, SLC30A1, SLC6A4, SLIT3, SLK, SPDYE3, SPG11, SRP68, SRR, STEAP3, STK25, SUDS3, SUMO1, SYCP1, SYTL2, TANK, TEX15, TM7SF2, TRIM62, TXNL4A, VIPAS39, VPS18, VPS25, ZFP36L2

Column: NIHMS1554664-supplement-Sup_DataSet_5.xlsx-GO_AD-Unnamed_42
Caption: top of the list by performing an incremental enrichment analysis (Methods, see Supplementary Data 4–**5**)  Supplementary Data 5 Gene ontologies of brain disorder risk genes based on cMAGMA
Genes (96): ABAT, ABL1, ACAD8, ACHE, ACOD1, ADIPOQ, AGO4, AKAP3, APBB1IP, ARHGEF2, B4GALT4, BCL2, BMF, C12orf76, CAV2, CCDC97, CCK, CCT7, CD27, CENPU, CHMP3, CHMP4B, CRYAB, CTNNA2, DAB2IP, DNMT3L, DRD2, DYNLL1, EGFR, EXOC5, EYA4, FARSA, FOXO3, GALNT2, GINS1, GMIP, GNAO1, GORASP2, GOSR1, GOT1L1, GPR17, H3-3A, HAVCR1, ID1, IFNA13, IFT38, IRF1, KEAP1, LETM1, LIF, MVK, MYH9, MYO18B, NABP2, NBAS, NDUFV3, NR2E1, OXT, PANX1, PELO, PHACTR4, POLR3G, PPME1, PRNP, RAB37, RASA1, RBX1, RGS2, RPA3, RPS15A, RPS6KA5, RRAS, RUVBL2, SDHAF4, SIGIRR, SIRT2, SLA2, SPRY2, STOX1, SUMO1, SYCE3, SYK, TEX14, TMOD1, TNFRSF13C, TRIOBP, TRIP11, TRPC6, UCHL5, UNC13A, UST, UTP23, VNN1, VPS18, VPS33B, XRCC6
